Gene lists read by software from the paper's tables and supplementary files (Rummagene). Names were converted to human gene symbols, whatever the organism studied; row order is not kept.

Genes (22): RARB GBP4 ELF3 ID1 OR2T4 DHRS3 CST2 CNGA1 HLA-B NRP2 PTGES NRIP1 EDDM3A TINAGL1 GDF15 LOXL4 ARL14EPL PLAAT4 LTBP3 OR3A2 SLC37A2 KRT7
Column: 41598_2017_16687_MOESM2_ESM.xlsx-231_atRA_up-Gene
Caption: To assess what proportion of the transcriptional response to ALDH**1**  File 1

Genes (111): TCEAL6 BHLHE41 RAD51AP2 PLAAT4 NRP2 MUC20 TMPRSS4 SPINK8 CYP4X1 TLR3 SAMD9 ETV1 SLC39A2 TF PIP CNGA1 EYA2 TCEAL2 BTG2 CFI ST3GAL1 C4BPA PLEKHS1 ABCC4 ERP27 KRT4 SNRPN CLUL1 TMT1A NR2F2 HOXB2 CD22 INSR RAP2C CYP26A1 TCHHL1 RAI14 CTSS SNCAIP TRIM22 TP53INP1 YME1L1 IGFBP3 TRIM31 EPB41L4A STRA6 RGS2 FN1 AADAC TNFSF15 SLC6A14 HEPACAM2 PADI3 RNASEL CDH5 IFIT2 DIRAS3 FOXA1 MGAM2 PALMD CYP2B6 POU2AF3 CMYA5 RASSF6 PRKAR2B DHRS3 IFIT3 AGR2 GABRP CP SAMD9L POU2AF2 SGPP1 IVL BAMBI TFPI2 USP27X SLC15A2 PELI2 CRISP2 SPIC PLPP3 CARD6 CYP27A1 CSF3R NAV2 SRI HSD17B2 GPRC5B IQGAP2 CROT MSMB ADH1C ARHGEF6 PTGES CHST9 IFFO2 SLC46A3 STX19 FRMD7 CYP4Z1 KLRF1 SYTL5 SRPX2 RNASE6 LRG1 TNFSF10 PRDM1 LCN2 RASL11A CXCL17
Column: 41598_2017_16687_MOESM2_ESM.xlsx-468_atRA_up-Gene
Caption: To assess what proportion of the transcriptional response to ALDH**1**  File 1

Genes (31): KCTD12 SLC12A3 THBS1 SCGB2A2 SLITRK6 KRT10 MAPRE2 VIM CCR3 PLXNA2 SMAD6 PDGFA SAMD4A ANXA8 L1CAM PPP1R3C SLC2A3 KLF12 FGF2 EXO1 CCR2 ENC1 INHBB SEMA3A IL22RA2 ADAMTS4 TNC AARD KRT5 TFCP2L1 NECAB1
Column: 41598_2017_16687_MOESM2_ESM.xlsx-468_atRA_down-Gene
Caption: To assess what proportion of the transcriptional response to ALDH**1**  File 1

Genes (27): SSX1 PTGES PLCB4 RARB SH2D1B PTGFRN VCAM1 ARL14EPL RFPL4AL1 IL1A LTBP3 SLC37A2 ESM1 CXCL8 SCEL ATF7IP2 ANXA10 DUSP1 CALHM6 AMPH TNFSF18 DHRS3 IL13RA2 CCL2 NRP2 NRIP1 GPRC5B
Column: 41598_2017_16687_MOESM2_ESM.xlsx-231_ALDH1A3_up-Gene
Caption: To assess what proportion of the transcriptional response to ALDH**1**  File 1

Genes (59): SLC15A1 EGR1 SELENOP CATSPERB POU2F3 CYP4Z1 ARHGEF6 CYP4B1 EYA2 ATP13A5 CMYA5 NFKBIZ CRISP3 ZBTB7C PLAAT4 KRTAP4-12 S100A7 SLPI SESN3 CYP4X1 PELI2 PALMD S100A7A PLCG2 ZPLD1 CEBPA AKR1C3 RARRES1 MT1A RTL8B MAPK4 ANXA8 AKR1C2 CRISP2 SPDEF GSDMC KRT4 BLNK ELAPOR1 CXCL17 DIRAS3 ALDH1A1 POU2AF3 EPB41L4A TCHHL1 GSTA4 NRK PLAAT2 TMPRSS4 DHRS3 YME1L1 GSTA2 CYP27A1 PDCD4 CACNA1D CPAMD8 C9orf152 CNGA2 ALDH2
Column: 41598_2017_16687_MOESM2_ESM.xlsx-468_ALDH1A3_up-Gene
Caption: To assess what proportion of the transcriptional response to ALDH**1**  File 1

Genes (69): EPS8 SVEP1 HACD1 GNG11 CPPED1 HAS2 B4GALT6 CPED1 CTNNAL1 FOSL1 ACSS3 FAM133A FLRT3 HDGFL3 SLC2A3 CDH2 CAVIN2 UNC5C CLMP SEMA3A DKK1 P3H2 FAP ZDBF2 FSCN1 PDE1C ABCG2 COL5A2 POPDC3 RGS7 CDY2A EFEMP1 GULP1 C12orf75 ZNF727 SERPINB5 THBS1 SLC16A1 FGF2 TP63 SERPINE2 FST PCDH18 TNFSF18 OR51B5 BICC1 IL13RA2 DHRS9 SERPINB7 GPR63 OR2AJ1 AREG L1CAM OR5A2 DNER ELL2 LYPD1 RBMS3 GDF15 POPDC1 EREG PMP22 IL7R NUAK1 NCOA7 CAV1 CLIP4 SLITRK6 HERC5
Column: 41598_2017_16687_MOESM2_ESM.xlsx-468_ALDH1A3_down-Gene
Caption: To assess what proportion of the transcriptional response to ALDH**1**  File 1

Paper: PMC5709375
